Gene lists read by software from the paper's tables and supplementary files (Rummagene). Names were converted to human gene symbols, whatever the organism studied; row order is not kept.

Genes (6): TNF, IL4, IL10, IL2, IL6, IL17A
Column: pone.0054884.s003.docx-0-Unnamed_0
Caption: and lymph nodes revealed no differences between Flt3L- and sham-treated mice (See Table S2, **Table S3**)  Cytokine levels in αCD3 stimulated splenocyte cultures. Splenocytes were isolated at day 28 and stimulated with αCD3 (1 μg/ml) for 48 hours and cytokine levels were measured in the supernatants. Data are presented as mean ± SEM.(DOCX)  Click here for additional data file

Paper: PMC3549988
